Paper: PMC4346857
Source: Rummagene, which extracts columns of genes from supplementary tables. Genes are given as human symbols even where the study used another organism, and not in the table's order.

Column: ijms-16-02663.nxml--Treatment_Bone
Caption: bones. Least squares means for all transcripts in all bone-treatment combinations are reported in **Table A1**  Mean expression among treatment and bone combinations (least squares mean ± SE). Negative least squares means arise when the measured expression is highly variable among replicates and includes missing values for some replicates (particularly for OPG and RANKL)FSOX9PTHLHPTH1RPTH3ROPGRANKLRANKL/OPG RATIOCOL2A1
Genes (6): SOX9 PTHLH COL2A1 PTH1R TNFSF11 TNFRSF11B
